Gene lists read by software from the paper's tables and supplementary files (Rummagene). Names were converted to human gene symbols, whatever the organism studied; row order is not kept.

Genes (12): DNALI1 C1QTNF7 SLC15A2 SACK1A PIGR ROBO2 HSD17B2 GPC6 POU2AF1 AURKA NR3C2 SPATA18
Column: jcav12p1742.nxml--id; jcav12p1742.nxml--Gene_symbol
Caption: hazards regression analysis. The univariate Cox proportional hazards regression analysis showed that there are 1**2**  Multivariate Cox regression of 12 DEGsC1QTNF7AURKAFAM83ADNALI1HSD17B2GPC6NR3C2PIGRROBO2POU2AF1SPATA18SLC15A2

Paper: PMC7890332
